Gene lists read by software from the paper's tables and supplementary files (Rummagene). Names were converted to human gene symbols, whatever the organism studied; row order is not kept.

Genes (19): DDX23 ERMARD HAGHL MATN4 MOV10 NPFFR1 NUCB2 PCSK1 PSMC5 PTPRB QSOX2 RBBP6 SH3YL1 SPATA31H1 SRRM2 TADA1 THUMPD1 TTN UBE2C
Column: cm9-137-1199.nxml-Table_3-Gene

Paper: PMC11101222
